Paper: PMC7676178
Source: Rummagene, which extracts columns of genes from supplementary tables. Genes are given as human symbols even where the study used another organism, and not in the table's order.

Column: JCLA-34-e23482-s001.docx-0-Abbreviation
Caption: ectopic endometrial cells treated with sunitinib were selected, and these are listed in Table **S1**  Supplementary Material  Click here for additional data file
Genes (215): ABHD8 ACADVL ACO1 ACTA1 ACTR3 ADK AKAP12 AKR7A2 AMFR ANPEP ANXA2 ANXA6 APOM ARHGAP1 ARHGEF38 ARPC4-TTLL3 ATP5F1B ATP6V1E1 ATP6V1G1 BCL2L13 BPHL BRINP1 CAPN2 CAPZA1 CBR1 CCT3 CGNL1 CMPK1 CNN1 CNN2 COL4A1 COL6A1 COL6A3 COLGALT1 COPA COPB1 COPS7A CRMP1 CRYZ CSE1L CTNNB1 CTPS1 DDX17 DDX39B DDX46 DDX6 DHCR7 DHX9 DNAJA2 DOP1B DPYSL2 DYNC1LI2 EIF3A EIF3E EIF3K EIF4G1 ELP3 EPB41L2 EPRS1 ERBIN ETF1 EZR FAP FERMT2 FLII FLNA FRAS1 G6PD GAK GBA1 GEMIN5 GFAP GNAS GREM2 GSDME GSTO1 H2BC15 HBA1 HCFC1 HEATR6 HERC2 HLA-C HNRNPC HNRNPM HNRNPU HSD17B10 HSD17B11 HSPA4 HSPA8 HSPA9 HSPB6 HSPG2 ILF2 ILK IPO4 IPO9 IQGAP1 ITIH1 KPNA6 KPNB1 KRT18 KRT7 LDHA LDHAL6A LMO7 LRRC59 LTN1 MAP1S MFGE8 MGST1 MOGS MTHFD1 MYDGF NAP1L1 NAP1L4 NDRG1 NEDD8 NELFB NIBAN1 NME2 NNMT NT5E NUP62 OCIAD2 OTUB1 P3H1 P3H4 P4HB PAFAH1B2 PAFAH1B3 PAICS PDXDC1 PEDS1-UBE2V1 PFAS PGAM4 PGM1 PGM3 PHB2 PI4KA PPA2 PPIC PPP2R1A PPP2R5D PRPS1L1 PRPSAP1 PSAT1 PSMB3 PSMC3 PSMD3 PTBP1 PYCR2 RAB1B RCCD1 RIC8A RNH1 RNPEP RO60 RPL13 RPL4 RPLP0 RPS16 RPS2 RPS24 RPS3A RPS6 RRM2B RTRAF RUVBL1 S100A6 SCFD1 SEC23A SEC24B SEC24C SEPTIN11 SEPTIN9 SERPINE2 SERPINH1 SF1 SH3BGRL SLC1A4 SLC1A5 SLC3A2 SNCAIP SNRPN SPTAN1 SRM SRP72 SRSF3 STAT1 STOML2 SYPL1 TALDO1 TARS1 TEX10 TGFBI TIGAR TMEM33 TUBA1A TUBB TUBB2A TUBB6 TXNDC17 UBR4 UGP2 UNC50 USP9X VARS1 VASN VDAC1 VPS4B WARS1 WDR1 ZFHX4 ZNF518B ZYX
